Paper: PMC6433689
Source: Rummagene, which extracts columns of genes from supplementary tables. Genes are given as human symbols even where the study used another organism, and not in the table's order.

Column: JCMM-23-2872.nxml--Target_gene
Caption: Mix (Applied Biosystems) according to the manufacturer's protocol. Primers sequences are listed in Table **1**  Primer sequences used in RT‐qPCRSIRT1HIC1APAF1BAXBAK1NOXAPUMADR5DDIT3GADD45ATNFRSF10A
Genes (11): APAF1, BAK1, BAX, BBC3, DDIT3, GADD45A, HIC1, PMAIP1, SIRT1, TNFRSF10A, TNFRSF10B
